Source: Rummagene, which extracts columns of genes from supplementary tables. Genes are given as human symbols even where the study used another organism, and not in the table's order.

Genes (18): CLN3 BCL11B ESR1 ATG13 H4C8 DNMBP ATXN2L P2RY2 FOXP1 DOCK9 GPR139 RETN CCDC12 SPEM3 MBNL1 CHEK2 ARHGAP24 MAP2K5
Column: genes-15-01251.nxml-Table_1-Nearest_Gene

Paper: PMC11507486
